Source: Rummagene, which extracts columns of genes from supplementary tables. Genes are given as human symbols even where the study used another organism, and not in the table's order.

Genes (168): HMBS, POFUT4, BNIP3L, TENT5A, POLR3K, LNPK, FAM86B1, ENOX2, COL5A1, SHMT1, PFKFB4, INSIG2, KDM3A, PRMT3, ANG, VEGFA, LRR1, CRABP2, SPAG1, ARLN, CHRNA5, YPEL2, C8orf58, HSPBAP1, DHRS11, GBE1, TAF9B, ZNF395, CTPS1, PDK1, PDLIM2, NR1D1, TIGAR, IFI6, ENO2, IKBIP, PIK3R3, WSB1, SKP2, AKAP12, SLC2A1, COQ3, ADM, TBC1D3, CD47, CCN1, TMEM177, RHOB, HIGD1A, PPP1R3B, RUVBL1, STC2, FLNB, PPFIA4, CEBPG, ALDOC, PFKP, STBD1, ZNF185, AP5M1, ATF3, SPRTN, URB2, YEATS2, MTG1, ENO1, ZEB1, DLG1, SP100, CTH, SPAG4, PLAGL1, CHST2, PTGS2, RASSF7, DNAJB2, CLK1, KDM4B, IFI30, KDM7A, TSEN15, WDR4, POP5, KLF7, TRIM26, DOLK, RNASEH2B, MXI1, MT2A, JMY, CDC6, MRPS16, CFAP96, IL1RAP, IDH3A, FOXRED2, ADAT1, ASRGL1, ANGPTL4, EFEMP2, CHAC2, LOXL2, IGFBP3, E2F7, FAM162A, POLR3B, FAM114A1, ERO1A, PSMC2, SRSF8, SAT1, THEM4, PIGW, DNAJB9, MTERF2, PLXNA3, ATP5MC1, RTN4IP1, PODXL, IRS2, TSLIG1, ANKRD37, NDUFS1, MYADM, TMTC4, TOR3A, ANKZF1, RRS1, PLOD1, ABHD11, MED8, STC1, IFRD1, ARRDC3, HSD17B10, ALDOA, TMEM138, TRIM14, RUNX2, TP53I3, MXD1, AIFM1, HK2, KHDRBS1, DDIT3, GPI, HILPDA, EEF1E1, MT1X, P4HA2, TSEN2, BNIP3, RNASE4, UBLCP1, CA9, HERC6, NDUFA6, P4HA1, FOSL2, SLC25A37, ARHGEF10, PTPRF, PGK1, EFNA3, NDRG1, TMEM45A, AIMP2, PSME3
Column: pone.0105104.s011.xls-Chronic_genes-Genes_significantly_FDR_adjusted_p_0_05_random_variance_F-test_changed_in_all_three_cell_lines_subjected_to_chronic_hypoxia_vs_controls_FC_2
Caption: far (e.g., TAF9B and ARRDC3). The entire gene list is presented in supplemental data (**Table S10**)  The entire gene set of hypoxia-regulated probe sets common to all three cell lines. (XLS)  Click here for additional data file

Paper: PMC4133353
